Paper: PMC8709578 (part 5 of 7)
Source: Rummagene, which extracts columns of genes from supplementary tables. Genes are given as human symbols even where the study used another organism, and not in the table's order.

Column: elife-69843-supp2.xlsx-HSF1_KO_2_E2_1h-Nearest_Ensembl
Genes (2428): A2M A4GALT AACS ABAT ABCA12 ABCA13 ABCC1 ABCC6 ABCD4 ABCG1 ABCG2 ABHD16B ABHD17C ABHD2 ABLIM2 ABR ACIN1 ACKR2 ACKR3 ACMSD ACOT1 ACOT12 ACOX3 ACOXL ACSF3 ACSS1 ACTL6A ACTL8 ACTN1 ACTR3B ADAM12 ADAM29 ADAM8 ADAMTS13 ADAMTS17 ADAMTS2 ADAMTS20 ADAMTS7 ADAMTSL3 ADAMTSL5 ADAR ADARB1 ADARB2 ADAT2 ADCY1 ADCY2 ADCY5 ADCY9 ADCYAP1 ADGRA1 ADGRB1 ADGRE3 ADGRF1 ADGRG1 ADGRG6 ADGRL4 ADHFE1 ADNP ADRA2C ADRB1 AFF3 AGAP1 AGAP4 AGO2 AGPAT2 AGR2 AGR3 AGT AGTPBP1 AGTR1 AGTR2 AHCYL1 AHDC1 AK3 AKAP1 AKNA AKR1B15 AKR1C2 AKR1C3 AKR1C8 AKR1E2 AKT1 ALDH16A1 ALDH1L1 ALDH3A2 ALDH4A1 ALK ALKAL2 ALLC ALPP ALX4 AMBP AMD1 AMFR AMN AMN1 AMZ1 ANG ANGPTL2 ANKFN1 ANKFY1 ANKH ANKMY1 ANKRD2 ANKRD24 ANKRD28 ANKRD29 ANKRD30BL ANKRD46 ANKRD50 ANKRD55 ANKRD7 ANO1 ANO4 ANXA11 ANXA13 ANXA2 ANXA9 AOPEP AP1B1 AP1S2 AP3D1 AP4E1 APBB2 APMAP APOB APOC3 AQP8 ARC AREG ARFGEF1 ARFGEF2 ARHGAP22 ARHGAP24 ARHGAP27 ARHGAP35 ARHGAP39 ARHGAP40 ARHGAP6 ARHGEF10L ARHGEF16 ARHGEF18 ARHGEF26 ARHGEF39 ARID4B ARID5A ARID5B ARL1 ARL14EP ARL17A ARL3 ARMC2 ARMC8 ARMC9 ARMCX4 ARMCX6 ARNT2 ARPC1B ARRDC2 ARSG ART1 ARVCF AS3MT ASAP2 ASB13 ASB2 ASB7 ASF1A ASF1B ASMTL ASNS ASPRV1 ASS1 ASTL ATG13 ATG16L1 ATP11B ATP2A2 ATP2B2 ATP2B4 ATP2C2 ATP4A ATP5ME ATP5MG ATP6AP2 ATP6V0A1 ATP6V1C2 ATP8B1 ATP9A ATP9B ATRNL1 ATXN1 ATXN7 ATXN7L1 ATXN7L2 AURKAIP1 AUTS2 AWAT1 AXIN1 AXIN2 AXL AZIN1 B3GALNT1 B3GALT5 B3GALT6 B3GNT3 B3GNT5 B3GNT6 BACE1 BAG3 BAG5 BANK1 BARHL1 BATF BAZ1A BAZ2A BCAR1 BCAR3 BCL10 BCL11B BCL2L2 BCL3 BCO1 BCOR BCR BDH1 BDKRB2 BEGAIN BEST2 BHLHE23 BHLHE41 BICD1 BICRA BLVRA BMERB1 BMP3 BMP5 BMPER BOD1L2 BPI BPIFB1 BPIFB4 BPIFB6 BRF1 BRINP1 BRPF1 BSX BTBD9 BTD BTRC BUB3 BZW1 C11orf24 C11orf98 C14orf119 C14orf180 C17orf107 C17orf58 C17orf67 C19orf12 C19orf33 C19orf47 C1GALT1 C1GALT1C1 C1QTNF6 C1orf162 C1orf21 C1orf226 C21orf58 C4BPB C4orf33 C4orf36 C5AR2 C6orf132 C6orf141 C7orf25 C7orf33 C8orf33 C8orf88 C8orf89 C9orf57 CA5B CABLES1 CABLES2 CABP1 CABP2 CACNA1A CACNA1E CACNA1I CACNG4 CACNG5 CADM4 CADPS CALCR CALHM3 CALML5 CALN1 CAMK1G CAMSAP3 CAMTA1 CAP2 CAPN12 CAPN13 CAPN2 CAPN8 CAPZB CARTPT CASP7 CASQ2 CAST CASTOR1 CASZ1 CATSPERQ CAV2 CBFA2T3 CBLN4 CBX4 CCDC125 CCDC185 CCDC188 CCDC3 CCDC70 CCDC71L CCDC74A CCDC81 CCDC88C CCDC92 CCL15 CCN5 CCND1 CCND3 CCNE1 CCNE2 CCNJL CCNL1 CCR7 CCSER1 CCT8L2 CD101 CD160 CD22 CD248 CD276 CD2BP2 CD300LF CD47 CD5 CD53 CD79B CD9 CDC25C CDC42EP2 CDC42SE1 CDC50B CDCA4 CDH1 CDH12 CDH17 CDH18 CDH26 CDH4 CDH5 CDH9 CDHR3 CDK1 CDKAL1 CDKL4 CDRT15L2 CDYL2 CEACAM16 CEBPA CEBPE CEBPG CELA2A CELF5 CELSR1 CELSR2 CEMIP2 CENATAC CENPO CEP112 CEP170B CEP19 CEP89 CERS2 CFAP46 CHCHD5 CHD5 CHD9 CHGA CHI3L1 CHML CHMP6 CHP2 CHPT1 CHRAC1 CHRNA4 CHRNA9 CHST8 CHSY1 CIB3 CIITA CILP2 CIMIP1 CIRBP CISH CITED4 CIZ1 CLCN4 CLCN6 CLDN14 CLDN18 CLDN23 CLDN4 CLEC3A CLIC1 CLIC5 CLINT1 CLIP1 CLK3 CLMB CLMN CLNK CLVS2 CLXN CMSS1 CNBD1 CNGA3 CNGB3 CNOT3 CNOT8 CNTN6 CNTNAP2 CNTNAP5 CNTRL CNTROB COG2 COG6 COL12A1 COL13A1 COL15A1 COL18A1 COL20A1 COL21A1 COL22A1 COL23A1 COL27A1 COL2A1 COL5A1 COL5A2 COL6A2 COMMD5 COMP COMTD1 COQ8B CORO2A CORO2B CORO6 COTL1 COX4I1 COX6C COX7A2L CPA6 CPAMD8 CPEB3 CPM CPNE4 CPNE5 CPNE9 CPQ CPT1A CPT1C CPZ CRACDL CRB1 CRB2 CREB3L2 CREBL2 CRIM1 CRISPLD2 CRKL CRLF2 CROCC CRTAM CRYBB1 CRYBB3 CSAD CSGALNACT2 CSK CSMD3 CSPG4 CST5 CST6 CST7 CSTPP1 CT83 CTAG2 CTBP1 CTCFL CTDP1 CTIF CTNND2 CTSD CUEDC1 CUL4A CUX1 CWH43 CXCL12 CXCR4 CXXC5 CYB561 CYFIP1 CYP11B2 CYP1B1 CYP26B1 CYP4F11 CYP4F8 CYRIA DAAM1 DAD1 DAGLA DAOA DAP DAPK1 DAPL1 DBN1 DCAKD DCBLD2 DCDC1 DCLK1 DCLRE1A DCN DCSTAMP DCUN1D4 DDAH1 DDX10 DDX18 DDX19A DDX47 DDX51 DDX55 DDX56 DECR1 DEFA5 DENND2A DENND3 DEPTOR DERL1 DGKZ DHCR7 DHFR DHRS2 DHRS3 DICER1 DIP2C DKK2 DLC1 DLEC1 DLG1 DLG2 DLG3 DLG5 DLGAP1 DMAC1 DMPK DMRT2 DNAH10 DNAH17 DNAH5 DNAH9 DNAJA4 DNAJB13 DNAJB6 DNAJB8 DNAJC1 DNAJC12 DNAJC5 DNAJC5B DNAL1 DNASE1L1 DNMBP DNPEP DOCK1 DOK7 DOP1A DOP1B DOT1L DPEP1 DPF3 DPH7 DPM2 DPP4 DPP6 DPP9 DPY19L1 DPY19L2 DPYSL2 DRC7 DRD1 DRD4 DRD5 DROSHA DSCAML1 DSN1 DSP DTNB DTNBP1 DUSP16 DUSP26 DUSP5 DUSP8 DYNAP DYNC1I1 DYNC2I2 DYNC2LI1 DYNLT3 DYRK1A E2F6 E2F7 E2F8 EAPP EARS2 EBAG9 ECE1 EDC4 EDEM3 EDN2 EDN3 EEF1A2 EEF2KMT EEIG1 EFCC1 EFNA5 EFR3B EGLN2 EGR3 EHBP1 EHD1 EHD2 EHMT1 EIF2D EIF4A2 EIF5AL1 EIPR1 ELAPOR1 ELF1 ELF3 ELF4 ELFN1 ELK4 ELL ELN ELP3 EMC10 EMCN EMILIN3 EML1 EML3 EMP2 EMX1 ENDOV ENPP2 ENTPD2 ENTPD3 ENTPD5 ENTREP1 EPB41L1 EPB41L4B EPC1 EPC2 EPHA2 EPHA6 EPHA7 EPHB1 EPPK1 EPS15 EPS15L1 EPX ERCC6L2 ERG ERI1 ERICH1 ERICH3 ESR1 ESRRG EVC EVL EXOC3L4 EXOC6B EXOSC2 EXOSC8 EYA2 EYA3 EZR F8 FABP6 FADD FAM110B FAM110C FAM120AOS FAM135B FAM170A FAM171A1 FAM174A FAM174B FAM178B FAM180A FAM181A FAM209B FAM20C FAM222A FAM25A FAM53A FAM91A1 FAM9C FAS FASLG FASN FAT4 FBLN2 FBP1 FBRS FBRSL1 FBXL17 FBXO21 FBXO27 FBXO7 FBXW10B FBXW11 FBXW2 FBXW5 FCGR1A FCGR2A FCGR2B FCN1 FCN2 FERMT1 FERRY3 FFAR4 FGD2 FGD3 FGD5 FGF12 FGF18 FGFR2 FHAD1 FHDC1 FHL1 FHL2 FIBCD1 FICD FILIP1L FKBP4 FLNB FLRT1 FLT4 FLVCR2 FMN1 FMN2 FMNL3 FNDC3B FNIP2 FOLR1 FOS FOSB FOSL2 FOXA1 FOXC1 FOXD4L5 FOXI2 FOXK1 FOXN1 FOXN3 FOXP1 FREM1 FREY1 FRG1 FRMD1 FRMD4B FRMPD2 FRS2 FRS3 FSCB FSCN2 FSD1L FSIP1 FSIP2 FST FSTL3 FSTL4 FTCD FUT1 FUT4 FXYD2 FXYD4 FZD10 FZD7 GAB2 GABBR1 GABBR2 GABRP GADD45B GALNT17 GALNT4 GALNT7 GALNT9 GALP GAPVD1 GARNL3 GARS1 GAS6 GAS7 GASK1B GATA3 GATA4 GATA5 GATA6 GATD3 GBE1 GBGT1 GCK GCLC GCNT2 GDF15 GET4 GFPT2 GFRA1 GFRA4 GGCT GGTLC1 GHRHR GIGYF2 GIN1 GIP GJA1 GJA4 GJC3 GLCCI1 GLDN GLI2 GLIS3 GLRX3 GLS GNA12 GNA14 GNAS GNG2 GNRH1 GOLPH3 GOSR2 GP2 GP6 GPAA1 GPAT2 GPAT3 GPAT4 GPATCH2 GPATCH2L GPBAR1 GPC6 GPD1L GPD2 GPHB5 GPHN GPIHBP1 GPM6A GPR146 GPR17 GPR22 GPR39 GPR68 GPRIN1 GPSM1 GRAMD1A GRAMD4 GRB14 GREB1 GREB1L GRHL2 GRIA1 GRIK3 GRIN2A GRIP1 GRK2 GRM4 GSC GSE1 GSG1L GSR GSTM5 GTF2A1 GUCA1A GUSB GXYLT1 GZF1 H1-1 H1-10 H3-3B H3-5 H4C2 H4C8 HAAO HACE1 HAO1 HAPLN2 HAS2 HASPIN HAUS1 HBP1 HCK HCRTR2 HDAC11 HDGF HECTD4 HEG1 HELZ HEMK1 HEPHL1 HERC4 HERC6 HES1 HEY2 HHIPL1 HID1 HIF1A HIPK2 HIVEP3 HK1 HK2 HK3 HLA-C HLF HMCN2 HMMR HNF1A HOMER2 HOMER3 HORMAD2 HPCAL1 HS3ST4 HS3ST5 HS6ST1 HSD11B1L HSD17B2 HSD17B3 HSD3B7 HSDL2 HSH2D HSP90AA1 HSPA8 HSPB1 HSPB8 HTR1E HTRA3 IBTK ICA1 ICAM2 ICOS ICOSLG ID1 IER3 IER5L IFITM10 IGF1 IGFBP3 IGFBP4 IGFN1 IGSF3 IGSF5 IKBKG IKZF3 IL12A IL12RB1 IL15RA IL17D IL17REL IL1RAPL2 IL21R IL24 IMPDH1 INF2 INHA INHBB INPP4B INPP5A INS-IGF2 INSIG1 INSM1 INTS13 IP6K3 IPCEF1 IPO5 IPPK IQANK1 IQGAP2 IQSEC1 IQSEC3 IRF1 IRF2BP1 IRF2BPL IRX1 IRX2 IRX3 ISOC1 ISYNA1 ITGA6 ITGAE ITGAV ITGAX ITGB2 ITGB5 ITGB6 ITIH6 ITPR3 JAK1 JARID2 JMY JPH1 JPH2 JPH3 JUNB JUP KANK1 KANSL3 KARS1 KAT14 KAT6B KATNAL1 KATNB1 KATNIP KAZN KCNA2 KCNA3 KCNC3 KCNE4 KCNF1 KCNG1 KCNH6 KCNH7 KCNJ11 KCNJ15 KCNJ18 KCNJ2 KCNJ3 KCNK5 KCNK9 KCNN3 KCNQ1 KCNQ2 KCNS3 KCNV1 KCP KCTD11 KCTD15 KCTD18 KCTD3 KCTD6 KDM2A KDM2B KDM4B KDM4C KDM8 KEAP1 KHDRBS3 KIAA0232 KIAA1217 KIAA1671 KIAA2013 KICS2 KIF12 KIF13A KIF13B KIF14 KIF21A KIF26A KIF26B KIF4B KIF5B KIT KLF10 KLF13 KLF2 KLF4 KLF6 KLF7 KLF9 KLHDC4 KLHDC7A KLHL25 KLHL38 KLHL4 KLK1 KLK10 KLK12 KLK13 KLK14 KLK5 KMT2C KNDC1 KPNA2 KPNA7 KPRP KREMEN1 KRI1 KRT13 KRT18 KRT19 KRT37 KRT8 KRT80 KRT83 KRT85 KRTAP5-11 KRTDAP KSR2 KYNU LAMA3 LAMA5 LAMB1 LAMB4 LAMC1 LAPTM4A LAPTM4B LARGE1 LARP1 LATS1 LBH LCN12 LDAH LDHD LDLRAD1 LDLRAD4 LDOC1 LEP LFNG LGALS2 LGALS3 LGMN LGR5 LGR6 LGSN LHX3 LIAS LIF LIMK1 LIMS1 LIMS3 LINGO1 LITAF LLGL2 LMAN1L LMF1 LMNTD1 LMX1B LONRF2 LORICRIN LOXHD1 LOXL1 LOXL4 LRATD2 LRCH1 LRFN2 LRFN5 LRGUK LRP12 LRP1B LRP5 LRRC18 LRRC27 LRRC37A3 LRRC58 LRRC74A LRRCC1 LRRFIP2 LRRK1 LRRN3 LRSAM1 LRTM2 LSM14A LSM14B LTBP1 LTBP3 LY6D LY6H LYPD1 LYPD6 LYRM1 LYSMD1 LYZL1 LYZL2 MAB21L2 MAB21L3 MACC1 MACF1 MACROD2 MACROH2A1 MAD1L1 MAEA MAF MAFB MAGEF1 MAK MAL MALL MALRD1 MAN2B2 MANEA MANEAL MAP3K1 MAP3K14 MAP3K8 MAP6D1 MAPK13 MAPK3 MAPKAP1 MAPRE1 MAPRE2 MAPRE3 MARCHF10 MARCKSL1 MARK2 MARS1 MARVELD3 MASP2 MAST4 MAT1A MATCAP2 MATN2 MAX MBNL2 MBNL3 MBTPS1 MC1R MC5R MCCC2 MCF2L2 MCFD2 MCHR1 MCHR2 MCM5 MDGA1 MDGA2 ME3 MECOM MED13 MED22 MED27 MED9 MEF2A MEI4 MEIS3 MEP1B MERTK MESP2 METRNL METTL16 METTL22 METTL2A METTL2B MEX3B MEX3D MGAT1 MGAT3 MGAT5B MGLL MGP MGST2 MICAL3 MICALL1 MICALL2 MICB MICOS10 MIDEAS MIDN MINAR1 MINDY1 MINDY4 MKLN1 MLC1 MLLT3 MLN MLPH MLXIP MLXIPL MMADHC MMP17 MMP19 MMP8 MMP9 MN1 MNAT1 MORC3 MORF4L1 MORN5 MPG MPHOSPH6 MPP4 MPPED2 MRC2 MREG MRFAP1 MRGPRE MRGPRF MRM1 MROH5 MRPL14 MRPS11 MRPS33 MS4A10 MSI1 MSI2 MSMB MSRB3 MSTN MSX2 MTIF3 MTNR1B MTPN MTUS1 MUC1 MUC12 MUC16 MUC20 MUC3A MUC4 MUC5B MUC6 MVK MXD3 MXD4 MYB MYBBP1A MYBPC1 MYBPC2 MYBPC3 MYC MYEOV MYH14 MYL10 MYLK MYO15B MYO18A MYO1H MYO3B MYO7A MYO7B MYOF MYOG MYT1L N4BP3 NAB2 NACA NACC1 NADK NAIF1 NANOS2 NANS NARS2 NAT9 NATD1 NAV2 NBN NBPF1 NBPF4 NBPF6 NCALD NCAN NCCRP1 NCK2 NCKAP5 NCOA1 NCOR2 NCS1 NDRG1 NDST2 NDUFB3 NDUFB6 NEB NECAB1 NECAB2 NECTIN1 NEDD1 NEDD9 NEFH NEK7 NELL2 NEO1 NEURL1B NFASC NFATC2 NFATC4 NFIB NFIC NFKBIA NGEF NHLH2 NHSL1 NIBAN2 NID1 NINL NIPSNAP2 NLRC3 NLRP1 NMD3 NMNAT1 NMRK2 NNAT NNMT NOC4L NOCT NOL11 NOP56 NOS1 NOTCH2 NOVA1 NOX3 NOXRED1 NPAS2 NPEPPS NPIPA7 NPIPB9 NPTX1 NPTX2 NR2F2 NR4A1 NR5A2 NR6A1 NRCAM NRG3 NRIP1 NRP1 NRSN1 NRXN1 NRXN3 NSG2 NSMCE3 NT5C2 NT5DC3 NTF3 NTMT1 NTN5 NTNG1 NTRK2 NUBP1 NUCB1 NUDCD1 NUDT19 NUDT7 NUTM2G NWD1 NXN NXNL2 NXPH1 NYAP2 OAZ2 OCIAD1 OCSTAMP ODAD1 ODF1 ODF4 OGDHL OGFR OLFM1 OLFM2 OLFML3 OPA3 OPCML OPHN1 OPN1LW OPRK1 OPRM1 OPTC OR10H4 OR11H12 OR13H1 OR6B3 ORM1 OSBPL1A OSGIN1 OSTF1 OTOF OTOL1 OTOS OTUB1 OVOL2 OXA1L OXR1 P2RX2 P2RX4 P2RX7 PABPC1 PABPC4L PABPN1L PACS1 PACS2 PAEP PAG1 PAK2 PAK4 PALM PAM16 PANK2 PANX2 PAPOLA PAPOLB PAPSS2 PARD6G PARP12 PARP16 PARP8 PAX4 PBX4 PCDH1 PCGF3 PCLO PCSK6 PDCD6IP PDE10A PDE4C PDE4D PDE4DIP PDE6B PDE8A PDE8B PDE9A PDF PDGFA PDIA2 PDIA5 PDIA6 PDP1 PDPR PDXDC1 PDZK1 PEPD PERM1 PERP PFKFB3 PFKM PFN1 PGBD5 PGCKA1 PGR PGS1 PHACTR3 PHF14 PHF3 PHYKPL PIAS4 PICALM PIEZO2 PIGG PIK3C2G PIK3CG PIM1 PIP PIP4K2A PIP5KL1 PIRT PITPNC1 PITPNM1 PITRM1 PKD1L2 PKD2L2 PKDCC PKHD1 PKIA PKIB PKP2 PKP3 PKP4 PLA2G4D PLAAT3 PLAAT4 PLAC8L1 PLAG1 PLCB1 PLCB4 PLCG2 PLCL2 PLCXD3 PLCZ1 PLEK2 PLEKHA7 PLEKHF2 PLEKHG4B PLEKHG6 PLEKHH1 PLEKHM2 PLEKHM3 PLG PLIN5 PLOD2 PLPP1 PLXNA4 PLXNB1 PMAIP1 PMEPA1 PNMA2 PNOC PNPLA7 POFUT3 POGZ POLD2 POLG2 POLR2A POLR2K POLRMT POT1 POTEG POU1F1 POU6F1 PPARG PPFIA1 PPIF PPM1B PPM1K PPP1R10 PPP1R17 PPP1R1C PPP1R37 PPP2R2A PPP2R2C PPP2R5C PPP4R4 PPP5C PRB2 PRDM1 PRDM16 PRDM6 PRDX4 PRELID2 PRELID3B PREP PREX1 PRG4 PRKAG2 PRKAR1B PRKAR2B PRKCA PRKCD PRKCE PRKX PRL PRLH PRLR PRMT7 PRPF3 PRR15 PRSS22 PRSS23 PRSS38 PRXL2A PSAP PSAT1 PSD2 PSEN1 PSG9 PSMA6 PSMB7 PSMC2 PSMC3 PSMD13 PSRC1 PSTPIP1 PTGES PTGFRN PTGIS PTGS1 PTGS2 PTH1R PTK2 PTMA PTN PTP4A1 PTP4A3 PTPA PTPN1 PTPRC PTPRG PTPRH PTPRK PTPRO PUM2 PUS1 PVALB PVRIG PXDN PXYLP1 PYCR3 QSOX1 QTGAL RAB10 RAB30 RAB31 RAB37 RAB40C RAB44 RABAC1 RABEP1 RABGEF1 RAD23B RAD51B RAI1 RAMP3 RANBP17 RAP1GAP RAP1GAP2 RAP2C RAPGEF3 RAPGEFL1 RARA RARS2 RASA3 RASD2 RASEF RASGRP1 RASSF3 RAX2 RBBP6 RBFOX1 RBFOX3 RBM19 RBM38 RBM47 RBM8A RBSN RCBTB1 RCOR1 RCOR3 RDX REEP3 REM2 REPIN1 RERG RET RETREG3 REV1 RFPL4B RFT1 RFTN1 RGS10 RGS11 RGS18 RGS3 RGS9 RHCG RHO RHOB RHOBTB3 RHOD RHPN1 RHPN2 RIMBP2 RIMS2 RIN2 RIN3 RIOK1 RIOX2 RIPK4 RIPOR2 RIPOR3 RMI2 RMND5B RNASE1 RNASE3 RND3 RNF144A RNF145 RNF19A RNF213 RNF217 RNF224 RNF32 RNFT2 RNLS ROBO1 RPEL1 RPL26 RPL38 RPRD1A RPS15A RPS21 RPS27A RPS29 RPS6 RPS6KA2 RPS6KA6 RPS6KL1 RPS9 RPTN RPTOR RRAS RREB1 RSBN1 RSPH1 RSPO4 RTN4 RUBCNL RUNX1 RUNX2 RUSC2 S100A10 S100A5 S100A6 S100G S1PR3 SACK1A SACS SAE1 SALL2 SALL3 SARDH SASH1 SASH3 SBK3 SBNO2 SCAF4 SCARB1 SCIMP SCN8A SCNN1A SCNN1B SCOC SCUBE2 SDC1 SDK1 SDK2 SDS SEC14L1 SEC14L2 SEC24C SEC61A1 SEC61G SECISBP2 SELENON SEMA3A SEMA3B SEMA3C SEMA4C SEMA6B SEPTIN9 SERINC2 SERPINA1 SERPINA5 SERPINA9 SERPINB1 SERPINF1 SET SETBP1 SETD1A SETX SFMBT1 SFMBT2 SFSWAP SGK3 SH2B2 SH2D3C SH3BGR SH3BGRL2 SH3BP5 SH3KBP1 SH3RF2 SH3TC1 SH3YL1 SHANK2 SHC2 SHISA2 SHISAL1 SHOX SHROOM2 SIAH1 SIAH2 SIDT2 SIGLEC12 SIGLEC15 SIK1 SIM1 SIPA1L2 SIPA1L3 SIRT4 SIRT5 SKIL SLC12A2 SLC12A7 SLC12A9 SLC13A2 SLC13A3 SLC15A4 SLC16A3 SLC19A1 SLC19A2 SLC19A3 SLC1A1 SLC1A2 SLC1A4 SLC1A5 SLC22A12 SLC22A16 SLC22A23 SLC24A3 SLC24A4 SLC25A13 SLC25A19 SLC25A24 SLC25A36 SLC25A42 SLC25A45 SLC25A51 SLC26A1 SLC26A5 SLC28A1 SLC29A1 SLC29A3 SLC2A1 SLC2A10 SLC2A8 SLC34A2 SLC35B4 SLC35E2B SLC35F3 SLC35F6 SLC35H1 SLC37A3 SLC38A1 SLC38A8 SLC39A6 SLC39A8 SLC40A1 SLC41A1 SLC41A3 SLC44A1 SLC45A1 SLC45A3 SLC46A2 SLC47A1 SLC4A3 SLC5A11 SLC5A5 SLC6A19 SLC6A3 SLC6A6 SLC6A9 SLC7A13 SLC7A2 SLC7A5 SLC7A8 SLC7A9 SLC9A2 SLC9A3 SLCO2A1 SLCO3A1 SLCO4A1 SLCO4C1 SLURP1 SMAD3 SMAD7 SMARCA2 SMC2 SMCO3 SMG5 SMIM18 SMOC2 SMOX SMPD3 SMS SMTNL2 SNAI1 SNAP29 SNN SNRPG SNTB1 SNX24 SNX29 SOBP SOCS1 SORCS2 SOWAHC SOX15 SOX18 SOX3 SOX5 SOX8 SOX9 SP100 SP4 SP6 SPATA12 SPATA13 SPATA2 SPATA3 SPATA7 SPATC1L SPATS2L SPC25 SPDEF SPEG SPI1 SPIN1 SPINK4 SPINK7 SPNS3 SPOCD1 SPOCK1 SPOCK2 SPON1 SPOPL SPPL2B SPRED2 SPRY3 SPTBN2 SPTBN4 SPTSSA SREBF1 SRL SRRM4 SRSF10 SRSF5 SRSF7 SS18L1 SSH2 SSH3 SSR3 SSTR3 SSTR4 SSUH2 ST3GAL4 ST8SIA2 STAB2 STAG1 STAP2 STARD13 STAT6 STC2 STK10 STK17A STK24 STPG4 STX2 STX8 SUCLA2 SUCO SULF1 SULT1A3 SULT2B1 SUMF1 SUMO1 SUN2 SUPT7L SURF1 SURF4 SV2A SV2C SVEP1 SVIL SWI5 SYBU SYCE1 SYCP3 SYNCRIP SYNDIG1 SYNE2 SYNE3 SYNJ2 SYNPR SYPL1 SYT1 SYT12 SYT2 SYT4 SYT8 SYTL2 SYTL4 TAC4 TACO1 TAF1B TAF1C TAF3 TAF4 TAF8 TAFA5 TARS1 TAS2R13 TAX1BP1 TBC1D2 TBC1D32 TBC1D9 TBCA TBCC TBKBP1 TBL2 TBX21 TBX3 TBX5 TBX6 TCF20 TCF7 TCL1B TDRD9 TEAD1 TECPR1 TECTA TERT TET2 TEX14 TEX47 TFAP2C TFAP2D TFF1 TGFA TGFBI TGIF2 TH THADA THAP11 THAP2 THEM5 THNSL2 THOC2 THOC5 THOC7 TIAM1 TIMM23 TINCR TIPARP TJP1 TLE1 TLE3 TLR10 TM6SF1 TMBIM6 TMC5 TMC6 TMCC1 TMED10 TMEM102 TMEM119 TMEM120A TMEM120B TMEM121 TMEM130 TMEM132B TMEM132D TMEM145 TMEM164 TMEM184A TMEM184C TMEM229B TMEM250 TMEM266 TMEM267 TMEM270 TMEM38B TMEM64 TMEM81 TMIGD3 TMPRSS2 TMPRSS4 TMSB4X TMTC2 TNFAIP2 TNFRSF6B TNFRSF8 TNFSF10 TNFSF8 TNNT2 TNRC18 TNS1 TNS3 TOB1 TOMM40 TOR1B TOR2A TOR4A TP53TG3 TPBG TPD52L1 TPD52L2 TPM1 TPM3 TPM4 TPO TPPP TPRKB TPTE TRAF2 TRAF3IP2 TRAF4 TRAPPC1 TRAPPC9 TRH TRIB1 TRIM16 TRIM2 TRIM33 TRIM45 TRIM7 TRIM9 TRIO TRIQK TRMT5 TRMU TRPC7 TRPM7 TRPS1 TRPV3 TRPV4 TSEN15 TSEN2 TSEN54 TSFM TSHZ2 TSHZ3 TSKU TSLIG3B TSNARE1 TSPAN14 TSPAN15 TSPAN17 TSPAN2 TSPYL5 TST TTC16 TTC39A TTLL6 TTYH3 TUBA1A TUBA3C TUBA3D TUBA3E TUBB2A TUBB2B TUBGCP3 TUFT1 TWIST2 TXN2 TXNRD1 TYK2 UBB UBE2H UBE2I UBE2K UBE2T UBE2V1 UBE3C UBE4B UBQLN1 UBR5 UCK1 UCP3 UGDH UGP2 UGT2B15 UGT8 UHRF1 ULK1 UMODL1 UNC5A UNC93B1 UNKL UPF1 UPK3A UPK3B UQCC2 UQCR10 UQCRB URI1 UROC1 USE1 USP18 USP25 USP29 USP31 USP35 USP38 USP40 UTS2 UXS1 VAC14 VAMP3 VAPA VASN VAV1 VAV2 VAV3 VCAN VCX VCX2 VCX3B VDAC1 VEGFA VEPH1 VIPR2 VIT VLDLR VOPP1 VPS13B VPS13C VPS26C VPS37A VRK1 VRK2 VSTM2B VSX1 VTCN1 VWA3A VWA5B1 VWC2L VWF VXN WASHC5 WBP4 WDR35 WDR44 WDR45B WDR49 WDR5 WDR74 WFDC1 WFDC13 WFDC3 WFS1 WHRN WIPF1 WIZ WNK2 WNT11 WNT16 WRAP53 WRAP73 WSB2 WSCD1 WTAP WWC1 WWOX WWP1 XBP1 XIAP XPA XPNPEP1 XRCC2 XRCC3 XXYLT1 XYLT1 XYLT2 YAE1 YBEY YBX2 YIPF2 YPEL5 YTHDF1 YWHAE YWHAQ YWHAZ ZAN ZAR1L ZBED1 ZBTB18 ZBTB37 ZBTB4 ZBTB40 ZBTB45 ZBTB5 ZBTB7A ZBTB7B ZC3H11A ZC3H12C ZC3H4 ZC3H6 ZC3H7A ZCWPW1 ZDHHC12 ZDHHC20 ZDHHC7 ZFAND6 ZFAT ZFHX3 ZFP36L1 ZFP37 ZFP64 ZFPM2 ZFX ZHX2 ZIC3 ZKSCAN1 ZMIZ1 ZMYND11 ZNF16 ZNF185 ZNF281 ZNF285 ZNF296 ZNF316 ZNF346 ZNF385A ZNF395 ZNF414 ZNF423 ZNF469 ZNF488 ZNF536 ZNF572 ZNF574 ZNF587 ZNF595 ZNF596 ZNF609 ZNF618 ZNF629 ZNF630 ZNF703 ZNF707 ZNF716 ZNF750 ZNF79 ZNF804B ZNF821 ZNF831 ZNF92 ZNG1A ZNG1B ZNG1E ZNRF1 ZSWIM4 ZSWIM6 ZSWIM9 ZUP1 ZWINT

Column: elife-69843-supp3.xlsx-ERα_HSF1_Ctr_vs_input-Nearest_Ensembl
Caption: by a small number of tags (smaller in the case of ERα) (Figure 4A; **Supplementary file 3**)  Summary tables of ChIP-seq results: characteristics of ERα and HSF1 common binding regions in wild-type MCF7 cells, untreated (Ctr versus input) and after E2 stimulation (versus Ctr)
Genes (23): ARHGEF16 ARL17A ATG13 BRPF1 CROCC CWH43 EAPP EEIG1 ESRP1 EXOSC8 GARS1 KDM8 KIAA0586 MREG NUCKS1 PERM1 RSBN1 SETD1A SFSWAP SLC39A13 SMARCD2 UBB WDR74

Column: elife-69843-supp3.xlsx-ERα_HSF1_Ctr_vs_input-Gene_Name
Genes (27): ARHGEF16 ARL17A ATG13 BRPF1 CROCC CWH43 EAPP EEIG1 ESRP1 EXOSC8 GRAP KDM8 KIAA0586 MREG NUCKS1 PERM1 PPIAL4C PPIAL4D RSBN1 SETD1A SFSWAP SLC39A13 SMARCD2 TIMM22 UBB UNCX WDR74

Column: elife-69843-supp3.xlsx-ERα_HSF1_E2_1h_vs_Ctr-Nearest_Ensembl
Genes (122): ADAMTSL3 ADCY9 AKAP1 ALDOA AMZ1 AOPEP ARFGEF1 ASB13 AXIN1 B3GALNT1 CABLES1 CACNG4 CAMTA1 CAP2 CCDC138 CD47 CDH1 CDH12 CDH18 CHSY1 COX6C CPB2 CTSD CUEDC1 DNAJB6 DNPEP E2F6 E2F8 EEIG1 ELF3 EPS15L1 ESR1 FAM174B FBXW10B FCN2 FOSL2 FOXC1 GATA4 GCLC GNA14 GPR68 GREB1 GRHL2 GSE1 HES1 IGFBP4 IP6K3 JARID2 KCTD6 KICS2 KIF21A LAMA3 LMAN1L LOXL1 LYPD6 LYZL1 MAF MAK MAP3K8 MAX MESP2 MIDEAS MMP17 MPP7 MYOF NAIF1 NANS NAT9 NBPF1 NBPF4 NHSL1 NOXRED1 NR2F2 NYAP2 ODF1 OPA3 OR6B3 PAK4 PAPSS2 PDPR PDXDC1 PDZK1 PIP4K2A PNPLA7 PRDM1 PREX1 PRKAG2 PRKCE PRSS23 RAB15 SBNO2 SEMA3C SIGLEC15 SLC39A8 SNTB1 SPOPL SULT1A3 SVIL SYT12 TBKBP1 TFAP2C TFF1 TGFA TIAM1 TIMCC TIMM29 TMEM120B TMIGD3 TMPRSS4 TNS3 TOB1 TPD52L1 TRPS1 TSEN2 UPK3A VAMP3 WDR93 WWC1 XRCC3 YBEY ZFHX3 ZFP36L1

Column: elife-69843-supp3.xlsx-ERα_HSF1_E2_1h_vs_Ctr-Gene_Name
Genes (138): ADAMTSL3 ADCY9 ADORA3 AKAP1 ALDOA AMZ1 AOPEP ARFGEF1 ASB13 ATP6V1G1 ATXN7L3B AXIN1 B3GALNT1 CA12 CABLES1 CACNG4 CAMTA1 CAP2 CCDC138 CD47 CDH1 CDH12 CDH18 CHSY1 COPS8 COX6C CPB2 CTBP2 CTSD CUEDC1 DNAJB6 DNPEP E2F6 E2F8 EEIG1 ELF3 EPS15L1 ESR1 FAM174B FBXW10B FCN2 FGF3 FOSL2 FOXC1 GATA4 GCLC GNA14 GPR37L1 GPR68 GREB1 GRHL2 GSE1 HES1 HS3ST3A1 IGFBP4 IP6K3 JARID2 KCTD6 KICS2 KIF21A KRR1 LAMA3 LHX4 LMAN1L LOXL1 LYPD6 LYZL1 MAF MAK MAP3K8 MAX MESP2 MIDEAS MMP17 MPP7 MRPS23 MYOF NAIF1 NANS NAT9 NBPF1 NBPF4 NHSL1 NOXRED1 NR2F2 NYAP2 ODF1 OPA3 OR6B3 P2RY2 PAK4 PAPSS2 PDPR PDXDC1 PDZK1 PIP4K2A PNPLA7 PRDM1 PREX1 PRKAG2 PRKCE PRSS23 RAB15 SBNO2 SEMA3C SIGLEC15 SLC39A8 SNTB1 SPOPL SPPL2A SPTSSB STN1 SULT1A3 SVIL SYT12 TBKBP1 TFAP2C TFF1 TGFA TIAM1 TIMCC TIMM29 TMEM11 TMEM120B TMPRSS4 TNS3 TOB1 TPD52L1 TRPS1 TSEN2 UPK3A VAMP3 WDR93 WWC1 XRCC3 YBEY ZFHX3 ZFP36L1

Column: elife-69843-supp6.docx-0-Gene_symbol
Caption: fold change versus untreated control. The primers used in these assays are described in **Supplementary file 6**  RT-qPCR primers for gene expression analyses
Genes (20): ACTB AMZ1 AREG C1orf226 GAPDH HCK HNRNPK HPRT1 HSPA1A HSPB1 HSPB8 HSPH1 IGFBP4 KCNF1 LRIG1 RET SDK2 SMPD3 SMTNL2 WWC1
